Gene lists read by software from the paper's tables and supplementary files (Rummagene). Names were converted to human gene symbols, whatever the organism studied; row order is not kept.

Genes (18): ARNT2 CD209 CXCL10 DCLK3 IL10 IL4R NOD2 PLG PTX3 S100B STAT3 TLR2 TLR3 TLR4 TLR5 TLR6 TNFRSF1A TNFSF4
Column: fcimb-12-860779.nxml--Protein_type

Paper: PMC9121767
